Paper: PMC13787196
Source: Rummagene, which extracts columns of genes from supplementary tables. Genes are given as human symbols even where the study used another organism, and not in the table's order.

Column: v1.xml-TABLE_3-Gene_alteration_pathogenic_variants
Genes (5): BRCA2, BRCA1, CDK12, CHEK2, ATM

Column: IJC-160-337-s001.xlsx-Table_S2-Unnamed_1
Genes (9): BRCA2, FANCA, PALB2, RAD51D, BRIP1, CDK12, BRCA1, CHEK2, ATM
